Paper: PMC6874554
Gene lists read by software from the paper's tables and supplementary files (Rummagene). Names were converted to human gene symbols, whatever the organism studied; row order is not kept.

Column: 41598_2019_53449_MOESM1_ESM.docx-4-Locus
Caption: provided by Chiba Children’s Hospital; the mtDNA in these samples, comprising one heart sample, **1**  SUPPLEMENTARY INFO
Genes (5): MT-CO1 MT-ND1 MT-ND2 MT-ND4 MT-ND5
